Paper: PMC9047357
Gene lists read by software from the paper's tables and supplementary files (Rummagene). Names were converted to human gene symbols, whatever the organism studied; row order is not kept.

Column: fcvm-09-849027.nxml--Unnamed_7
Caption: phenotypes other than varicose veins. The details of the 23 SNPs were listed in **Table 1**  Details of SNPs selected as instrumental variablesCASZ1LBHAC017083.3LINC01565snoU13LINC01184EBF1HIST1H3PS1RP11-228O6.2RSPO3RP1L1DEC1SBF2HDAC7KLF5RP11-252M24.1RP11-1348G14.4ZFPM1PIEZO1CALM2P1LINC01152NFATC2SOX18
Genes (13): BHLHE40 CASZ1 EBF1 HDAC7 KLF5 LBH NFATC2 PIEZO1 RP1L1 RSPO3 SBF2 SOX18 ZFPM1
